Paper: PMC7471268 (part 1 of 2)
Gene lists read by software from the paper's tables and supplementary files (Rummagene). Names were converted to human gene symbols, whatever the organism studied; row order is not kept.

Column: 41392_2020_221_MOESM1_ESM.docx-1-Gene_Name
Caption: pCRs showed a tendency toward better OS in the different cohorts (Supplementary Data Fig. **S1**)  Supplementary Materials
Genes (15): AIM2, CTSV, DSG1, EPS8, FST, GAPDH, INHBA, KLK5, LGALS1, MMP1, MMP12, MMP9, PLAUR, PTN, SERPINE1

Column: 41392_2020_221_MOESM1_ESM.docx-2-Gene_symbol
Caption: pCRs showed a tendency toward better OS in the different cohorts (Supplementary Data Fig. **S1**)  Supplementary Materials
Genes (40): ANLN, ARL11, CCL5, CD300LG, CLEC12A, CLEC4C, CLEC4D, CNOT7, CYP11B1, DEFB106A, EPHB3, FLCN, GAPT, HDAC9, HIPK1, IFNL2, IL12RB1, IRF6, JAK1, JMJD6, LEAP2, LRRC7, MAPK1, MMP21, NLRC4, PTPN11, PTPRC, SCARB1, SCIN, SENP1, SIGLEC10, SLAMF6, SLC4A1, STON2, THRA, TIRAP, TLR4, TMEM106A, TMEM190, TNFRSF10A

Column: 41392_2020_221_MOESM1_ESM.docx-2-Gene_symbol_1
Caption: pCRs showed a tendency toward better OS in the different cohorts (Supplementary Data Fig. **S1**)  Supplementary Materials
Genes (40): ABCA13, AGBL4, ANGPT1, ATM, BCL2L11, BTNL9, CASP8, CD200R1, CD276, CD300LF, CNPY3, CSF3R, DEFB104A, DEFB105A, DEFB119, DEFB125, DENND1B, FCRL3, GCSAML, HEATR9, HFE, IFNL1, IL23R, IL27, IL31RA, MUC19, NLRP6, PAX1, PDE5A, PGLYRP3, RNF168, SCAMP1, SERPINB12, SH2D1B, SLC30A8, SLFN13, TAB3, TENM1, TNFRSF13C, TNRC6A

Column: 41392_2020_221_MOESM1_ESM.docx-2-Gene_symbol_2
Caption: pCRs showed a tendency toward better OS in the different cohorts (Supplementary Data Fig. **S1**)  Supplementary Materials
Genes (40): ADGRG3, ARSB, CD300LB, COCH, CYP19A1, DCD, DCST1, DNAI4, DNAJA3, EFNA2, ELMOD2, ERAP2, EXOSC6, FOXC1, GOLGA7, GPNMB, HAVCR2, IFNE, IRAK2, ITGAL, ITPKB, MRGPRX2, MUCL1, MYO10, NKX2-3, NLRP10, NLRP9, NLRX1, PIANP, PPARGC1B, PRF1, PTPRO, RAB7B, SMPDL3B, SPAG11A, SUPT6H, TRIM4, XG, ZBTB24, ZMYND11

Column: 41392_2020_221_MOESM1_ESM.docx-2-Gene_symbol_3
Caption: pCRs showed a tendency toward better OS in the different cohorts (Supplementary Data Fig. **S1**)  Supplementary Materials
Genes (40): ACTR2, ADCY7, APBB1IP, ARHGEF2, ATP11B, C2, CANT1, CD80, CD99L2, CLEC7A, CST9, CTNNB1, CYB5R3, DNAJB9, DOCK2, ELMO2, FARP2, FBXO7, HDAC4, MBP, MITF, NR1H4, OSBPL1A, OSCAR, PADI2, PDE4D, PDGFRA, PIK3AP1, PSMD10, RHOF, RPS6KA5, RUBCN, SAR1B, SDC3, SERPINC1, SIAE, SIRPB1, STAP1, STXBP4, TP73

Column: 41392_2020_221_MOESM1_ESM.docx-3-Gene_symbol
Caption: pCRs showed a tendency toward better OS in the different cohorts (Supplementary Data Fig. **S1**)  Supplementary Materials
Genes (40): ADAM9, APLF, ARMC8, ASAH1, ATP6V0A2, C1S, CD96, ETS1, FCER1G, GATA1, IDH1, IFIH1, IFNLR1, IL16, IREB2, ITGA9, ITGB2, KDELR1, KLHL6, LILRA5, LRP1, MCOLN2, NLRP12, OTUD7B, PDE12, PGC, RAB24, RAB34, RAG1, RBM14, SAMSN1, SLAMF1, SLC11A1, STAT5B, SYNCRIP, TAPBP, TGFB3, TYR, WNK1, ZAP70

Column: 41392_2020_221_MOESM1_ESM.docx-3-Gene_symbol_1
Caption: pCRs showed a tendency toward better OS in the different cohorts (Supplementary Data Fig. **S1**)  Supplementary Materials
Genes (40): ADAM15, ARPC5, BAP1, CAND1, CD209, CD55, CD79A, CD79B, CMTM3, COL1A1, COTL1, CRISPLD2, CXADR, DCTN5, DNM2, DYNC1H1, GON4L, HGSNAT, IRAK1, KDM6B, KLF6, KLRK1, LEPR, LYZ, MOG, MYO1E, NBEAL2, PLD1, PSMD6, PTPRS, RBM15, RHOA, RNASET2, RPS24, SERPINB6, SLA2, SNAP25, TENT2, TREML1, TRIM44

Column: 41392_2020_221_MOESM1_ESM.docx-3-Gene_symbol_2
Caption: pCRs showed a tendency toward better OS in the different cohorts (Supplementary Data Fig. **S1**)  Supplementary Materials
Genes (40): ABCC9, AP2A1, BANK1, CD44, CGAS, CLEC4G, CLU, DHX36, DNAJC3, DNASE1, EIF2B5, FBXO9, FN1, FNIP1, FOXN1, FOXP1, HSP90AB1, IRAK1BP1, KAT6A, KMT2A, KMT2C, KRAS, LTBR, MATR3, MEIS1, OPRD1, PAK2, PECAM1, PIK3R6, PLCG2, RAB6A, RAF1, SIRT2, SLC16A1, SRC, SRPK2, THEMIS, TNRC6B, VNN1, VPS35L

Column: 41392_2020_221_MOESM1_ESM.docx-3-Gene_symbol_3
Caption: pCRs showed a tendency toward better OS in the different cohorts (Supplementary Data Fig. **S1**)  Supplementary Materials
Genes (39): BECN1, BTN2A2, BTRC, CALCOCO2, CD200, CLNK, CLTA, CRACR2A, DEFB107A, DNAJC13, DNASE1L3, DYRK3, ESCO2, FCN1, GSN, HBB, IRGM, IST1, ITGA1, ITGAD, ITGAX, KLF13, MARCHF1, MUC4, NLRP1, POLR3A, PRKCA, RNF216, ROCK1, RUNX1, SAMHD1, SLC8A3, SLC9B2, SOX6, TAL1, TNRC6C, TREML4, XCR1, YTHDF3

Column: 41392_2020_221_MOESM1_ESM.docx-4-Gene_symbol
Caption: pCRs showed a tendency toward better OS in the different cohorts (Supplementary Data Fig. **S1**)  Supplementary Materials
Genes (40): ACKR2, ALCAM, ALDH3B1, ARPC3, CD6, CD74, CXCL2, DEFB124, FANCD2, FLG2, GLI3, IDO2, IGF2R, IKZF1, INPP5D, IRAK3, LRRK1, MGST1, MIA3, MSH6, MUC6, N4BP2L2, NFE2L2, NUB1, PAFAH1B2, PAK1, PDXK, PIK3C3, PIK3R2, PLD4, PRMT1, RAC1, RARA, SOX13, SPN, TAB2, TET2, TFE3, TP53BP1, ZNF160

Column: 41392_2020_221_MOESM1_ESM.docx-4-Gene_symbol_1
Caption: pCRs showed a tendency toward better OS in the different cohorts (Supplementary Data Fig. **S1**)  Supplementary Materials
Genes (40): AP2B1, AP2M1, APP, ARF1, ATG7, ATP8A1, BAD, CANX, CAP1, CAPZA2, CLTC, DACT2, DSP, DYNC1I1, EEF2, EREG, FGL1, GAS6, GDI2, HSP90B1, ILF2, KARS1, LILRB4, MLEC, MMP14, MSN, MYSM1, PARK7, POU2AF1, PRKAR1A, PSMB2, RPL30, RPS6, SART1, SPON2, SRP14, STK4, STX8, STXBP2, WDR1

Column: 41392_2020_221_MOESM1_ESM.docx-4-Gene_symbol_2
Caption: pCRs showed a tendency toward better OS in the different cohorts (Supplementary Data Fig. **S1**)  Supplementary Materials
Genes (40): ACTB, ACTR1A, BCAP31, CALM1, CAPN1, CD63, CD81, CTSA, CTSB, CTSD, DYNLL1, GLO1, GNAS, GRN, GSTP1, HK1, HSPA1A, HSPA9, HSPD1, IQGAP1, LAMP2, NDRG1, NFE2L1, NPC2, PAFAH1B1, PHB1, PSMB7, PSMD2, PSMD8, PSME1, RAP1B, RPL13A, S100A11, SKP1, SOD1, TMBIM6, UBB, UBE2D3, XRCC6, ZYX

Column: 41392_2020_221_MOESM1_ESM.docx-4-Gene_symbol_3
Caption: pCRs showed a tendency toward better OS in the different cohorts (Supplementary Data Fig. **S1**)  Supplementary Materials
Genes (40): ACTR3, AHCY, ANXA1, ARPC1A, CALR, CCT8, CD59, CD9, CD99, CKAP4, DCTN2, DUSP1, EPAS1, EPRS1, FLNA, HIF1A, HLA-E, IPO7, JUP, LGALS1, MYL9, PABPC4, PFKL, PRDX6, PSAP, PSMB1, PSMC2, PSMD4, PSME3, PSMF1, RAB14, SDCBP, SEC31A, SERPING1, SLC3A2, STAT1, STOM, THBS1, TRIM28, VCL

Column: 41392_2020_221_MOESM1_ESM.docx-5-Gene_symbol
Caption: pCRs showed a tendency toward better OS in the different cohorts (Supplementary Data Fig. **S1**)  Supplementary Materials
Genes (40): ACLY, APEH, ARIH2, ATP1B1, BAG6, CREG1, CSTB, DDX1, DDX3X, FLOT2, HAX1, HDAC1, HLA-DPB1, HTRA1, IFITM2, ITGB5, LGMN, NME2, OTUB1, PGRMC1, PJA2, PKM, PRNP, PSMA2, PSMA5, PSMA7, PSMC3, PSMC4, PSMD1, PSMD13, PUM1, RAB5B, RAB5C, SDC1, SLC7A5, STAT6, TNFAIP1, TOP2A, UBE2D2, VAMP3

Column: 41392_2020_221_MOESM1_ESM.docx-5-Gene_symbol_1
Caption: pCRs showed a tendency toward better OS in the different cohorts (Supplementary Data Fig. **S1**)  Supplementary Materials
Genes (40): ACTG1, ANXA2, APOD, ATP6AP2, CAT, COPB1, CST3, CTSC, CUL4A, DUSP3, G3BP1, GBF1, GLB1, GYG1, ID2, IFI30, IFITM1, INPPL1, ITGA5, JUN, JUNB, LAMP1, MAPKAPK2, NFKBIA, NME1, PRCP, PSMA3, PSMB3, PSMD3, PUM2, PYGB, QSOX1, SFPQ, SHC1, SOX4, UBE2N, VAMP2, VIM, ZFP36, ZFP36L2

Column: 41392_2020_221_MOESM1_ESM.docx-5-Gene_symbol_2
Caption: pCRs showed a tendency toward better OS in the different cohorts (Supplementary Data Fig. **S1**)  Supplementary Materials
Genes (40): ABCE1, ACIN1, ADAR, B2M, B4GALT1, BNIP3, BST2, CAPZB, CCND3, CCT2, CD14, CEACAM5, CIB1, CLPTM1, CNIH1, CNN2, COL3A1, DLG5, EGR1, EIF2B1, EPCAM, GFUS, GJA1, HEXB, IFNGR2, IMPDH2, ITGA6, LBR, LPCAT1, NBL1, PNP, PRDX3, PRDX4, PSMC6, PSMD7, PSME2, RELA, TP53, TPD52, USP14

Column: 41392_2020_221_MOESM1_ESM.docx-5-Gene_symbol_3
Caption: pCRs showed a tendency toward better OS in the different cohorts (Supplementary Data Fig. **S1**)  Supplementary Materials
Genes (40): ABL1, ACAA1, ACTR1B, ALDOC, AP2S1, BIRC2, BMI1, CPNE3, CREBBP, CRK, CTR9, CTSL, DPF2, DYNLT1, EP300, GBP1, IGBP1, KAT2A, KIF22, KIF5B, LDLR, LTF, MVP, MX1, MYO18A, OPTN, PAF1, PGM1, PKN1, PRKCZ, PSMB4, RIOK3, RNF41, SDC4, SEC14L1, SFRP1, SRPK1, ST6GAL1, STXBP1, TRIB1

Column: 41392_2020_221_MOESM1_ESM.docx-6-Gene_symbol
Caption: pCRs showed a tendency toward better OS in the different cohorts (Supplementary Data Fig. **S1**)  Supplementary Materials
Genes (40): ABCF3, ATG5, BCR, CBFB, CDKN1A, COL1A2, CSK, CTSH, CTSK, DHX9, DLG1, EIF2B2, ELP1, G6PD, HDAC5, IFI27, IGF2, ITGAV, KLF10, MAPK14, MLH1, MTOR, MYC, NOTCH2, PDAP1, PDGFRB, PLSCR1, PPIE, PPP3CA, PPP3CB, PSMD12, RAP1A, SEC24C, SEC24D, SLC2A3, SRF, TAP1, TRIM29, UBE2K, UNG

Column: 41392_2020_221_MOESM1_ESM.docx-6-Gene_symbol_1
Caption: pCRs showed a tendency toward better OS in the different cohorts (Supplementary Data Fig. **S1**)  Supplementary Materials
Genes (40): ADAM10, AIMP1, AXL, CCNB2, CTPS1, EFNB1, EFNB2, EPS8, FADD, GBP2, GGT1, GPC1, GUSB, H2BC21, HSPA1B, ICAM1, IFNGR1, IGFBP2, IRF1, IRF3, ITM2A, LYN, MAP2K1, MARCHF7, NRAS, NUDT21, OXSR1, PRKACB, PRKCD, PTPN1, RPS19, S100A13, SERPINE1, SLC7A8, TMEM63A, TNFAIP3, TNFSF10, TRIM26, VAMP8, WIPF1

Column: 41392_2020_221_MOESM1_ESM.docx-6-Gene_symbol_2
Caption: pCRs showed a tendency toward better OS in the different cohorts (Supplementary Data Fig. **S1**)  Supplementary Materials
Genes (40): AHR, ANPEP, C1QB, C7, CASP3, CD93, CTSS, CXCL8, DDIT4, FBN1, FUCA1, GAA, GYPC, HCLS1, HEXIM1, HPRT1, IL1R1, KIF13B, MAPKAPK3, MPP1, NBN, OAS1, PLCG1, PRKACA, PYGL, RGS1, S100A8, SEC24B, SERPINA1, SIRPA, SLC16A3, SOX9, SP100, STK39, TOM1, TRAF3IP2, TRAFD1, VAMP7, YES1, ZMPSTE24

Column: 41392_2020_221_MOESM1_ESM.docx-6-Gene_symbol_3
Caption: pCRs showed a tendency toward better OS in the different cohorts (Supplementary Data Fig. **S1**)  Supplementary Materials
Genes (40): AP1S2, AP3B1, APRT, BCL6, CAV1, CNOT4, CSF1R, CTNNBIP1, CYBA, DAPK1, DCTN6, DOCK1, ESRRA, GNL1, HLA-DQA1, IFIT1, IL4R, IRF2, JARID2, KIF2A, LGALS9, MAP2K4, MAPK9, NCK2, NECTIN2, PIAS3, PTK2B, PTPRN2, RASSF2, RB1, RHOG, RNF8, SLC11A2, SLPI, STK10, STXBP3, TCTA, TIMP2, TRIM14, TUSC2

Column: 41392_2020_221_MOESM1_ESM.docx-7-Gene_symbol
Caption: pCRs showed a tendency toward better OS in the different cohorts (Supplementary Data Fig. **S1**)  Supplementary Materials
Genes (40): AGL, AOC1, AP1G1, APOE, ARRB2, BPGM, CD4, CD53, CHD2, ELF4, EPHA2, GGH, HEBP2, HES1, IDE, IQGAP2, KCNAB2, KIF3C, KIFAP3, KMT2B, LDB1, LRRC14, LYST, MED1, MME, NFIL3, OTUD4, PLEK, PPP6C, PSEN1, PSMA4, PSMD5, S100A9, SATB1, SEMA4D, SH2B3, SLC7A6, STX4, TNFRSF1B, TRIM38

Column: 41392_2020_221_MOESM1_ESM.docx-7-Gene_symbol_1
Caption: pCRs showed a tendency toward better OS in the different cohorts (Supplementary Data Fig. **S1**)  Supplementary Materials
Genes (40): AKAP17A, AQP3, BAK1, BCL2, CEACAM6, CTSF, CX3CL1, CXCL12, DGAT1, DPP4, DYNC1LI2, ELF2, ERCC1, FANCA, FGFR2, FSTL3, FZD7, GCA, GNS, GPRC5B, HMGB3, HMOX1, IFIT5, IGF1R, IL32, LRRC32, MANBA, MAP3K5, MID1, PDE4B, PI3, PLA2G2A, POLB, RAB4A, RPS6KA3, SEMA3C, SKP2, TARBP2, TRIM13, VEGFB

Column: 41392_2020_221_MOESM1_ESM.docx-7-Gene_symbol_2
Caption: pCRs showed a tendency toward better OS in the different cohorts (Supplementary Data Fig. **S1**)  Supplementary Materials
Genes (39): ADARB1, AKAP8, ARG2, BTN2A1, CASP9, CEBPA, CEBPD, CFI, CRCP, CXCL9, CYBB, DAPK3, DNASE1L1, FCGR3B, GAB2, HLA-DMB, IRF8, KAT2B, KDR, KIF3B, MAPT, MMP9, MPO, NMI, NR1H3, PAWR, PCBP2, PDCD2, PIK3CD, PRKX, PURA, RAB11FIP2, SCG2, STK3, TAB1, THBD, THOC1, TRIM32, VCAM1

Column: 41392_2020_221_MOESM1_ESM.docx-7-Gene_symbol_3
Caption: pCRs showed a tendency toward better OS in the different cohorts (Supplementary Data Fig. **S1**)  Supplementary Materials
Genes (40): APOBEC3G, ATP1B2, CCL4, CD151, CD48, CEBPG, DCTN3, EDNRB, EIF2AK2, EMILIN1, ENPP4, FLI1, FOXO3, GCH1, GLIPR1, GMFG, GPSM3, IFNAR1, IL2RG, IMPDH1, LMO2, LOX, MB, MFNG, P2RX4, PDGFB, PIGR, PKNOX1, PMAIP1, PSMB9, PSMC1, RAB32, RARG, RUNX3, SBNO2, STK11, SYNGR1, TCIRG1, TYROBP, ZP3

Column: 41392_2020_221_MOESM1_ESM.docx-8-Gene_symbol
Caption: pCRs showed a tendency toward better OS in the different cohorts (Supplementary Data Fig. **S1**)  Supplementary Materials
Genes (40): ACP3, AGA, ALOX5, APOA1, ARSA, CCN3, CD83, CREB1, CXCL1, CXCL10, DCAF1, DMTN, ELMO1, GEM, IFI44L, IFI6, KCNN4, KIF11, KYNU, LIMK1, MMP1, MRC1, NF1, OSTF1, PDPK1, PIK3CA, PLEKHO2, PPP3R1, PTPRZ1, RHBDD3, S100P, SEC23A, SKAP2, SLC12A2, SLC2A5, SNCA, SP2, TMC6, TOX, TRAF2

Column: 41392_2020_221_MOESM1_ESM.docx-8-Gene_symbol_1
Caption: pCRs showed a tendency toward better OS in the different cohorts (Supplementary Data Fig. **S1**)  Supplementary Materials
Genes (40): ADA, AHSG, ARHGEF5, CCL21, CD22, CHGA, COL17A1, EXO1, FAS, HHEX, HLA-DRB1, HOXB7, ICAM2, IFIT3, IKBKE, IRAG2, IRF4, ISG20, ITGB3, KIF23, KLK3, L1CAM, MMP12, MT1G, MUC2, MYH2, NCK1, NR1D1, PLA2G6, RAPGEF1, REST, S1PR1, SELL, SLC7A7, STAR, TAP2, TGFBR3, THBS4, TRIM23, VPS33A

Column: 41392_2020_221_MOESM1_ESM.docx-8-Gene_symbol_2
Caption: pCRs showed a tendency toward better OS in the different cohorts (Supplementary Data Fig. **S1**)  Supplementary Materials
Genes (40): ADORA2A, APAF1, BCL3, BTN3A3, DEFA3, EFNB3, EML1, EMP2, FGB, FGL2, FST, HLA-F, ICAM3, IFNAR2, IL6ST, INHBA, ITGA2, LCK, MAP3K8, MAP4K2, MELK, MLF1, MNDA, MX2, MYB, NAIP, OAS2, ORM1, ORM2, PDPN, PTGER4, PTPN2, RAB3A, RHOH, SMAD7, SOX11, TCF21, TLR2, TRIM21, VSIG4

Column: 41392_2020_221_MOESM1_ESM.docx-8-Gene_symbol_3
Caption: pCRs showed a tendency toward better OS in the different cohorts (Supplementary Data Fig. **S1**)  Supplementary Materials
Genes (40): ACVR1B, ADAM8, AP1S1, APOB, ARID4A, ATP6V0A1, ATP7A, CCR1, CD40, CD58, CENPE, CEP290, CIITA, CXCL13, EFNA4, ENPP1, ESR1, EXOSC9, FANCC, FPR1, IL1B, IL1RAP, IL6, KIT, MAP3K14, MYL11, NCAPH2, NCF4, NOTCH4, POLR3F, QPCT, RBBP5, RELB, SMAD5, SPINK5, SPTBN2, STAT2, TRIL, XRCC4, ZBTB1

Column: 41392_2020_221_MOESM1_ESM.docx-9-Gene_symbol
Caption: pCRs showed a tendency toward better OS in the different cohorts (Supplementary Data Fig. **S1**)  Supplementary Materials
Genes (40): ACVR2A, ADD2, ADORA1, AMBP, AP1B1, BAIAP2, BCL10, BMP5, CCL14, CCL20, CD3E, CFD, FES, FYB1, GPR183, GTPBP1, GZMA, HOXB6, IL1R2, IRF5, ISG15, KIF5A, LCP2, LIF, LRP8, LRRC17, MST1R, PBX1, PLAU, PRSS2, RAB35, S100A1, SH2B2, SIT1, SMAD3, SNX4, SPI1, TBKBP1, TCF7, WAS

Column: 41392_2020_221_MOESM1_ESM.docx-9-Gene_symbol_1
Caption: pCRs showed a tendency toward better OS in the different cohorts (Supplementary Data Fig. **S1**)  Supplementary Materials
Genes (40): ADAM17, ANGPT2, BPI, BST1, BTK, C4BPA, C5, CD38, CD86, CDA, CR2, CRP, CTSG, CYP27B1, ETV6, F2, FGA, GCNT1, GNLY, HRH1, IL17RA, ITGB7, LAMP3, LY75, MAP2K6, MEOX1, OASL, PIP4K2A, PKP1, RASGRP1, ROR2, SCGB1A1, SH3GL2, TCN1, TNFSF12, TRAF6, TRPM2, TYK2, VAV2, ZNF175

Column: 41392_2020_221_MOESM1_ESM.docx-9-Gene_symbol_2
Caption: pCRs showed a tendency toward better OS in the different cohorts (Supplementary Data Fig. **S1**)  Supplementary Materials
Genes (40): ADORA2B, CD1D, CD2, CD8A, CTSE, CX3CR1, F12, FCN3, FOXF1, FOXJ1, GYPA, HK3, IL27RA, IL6R, IL7R, ITGA4, ITGAM, JAK2, KLK7, KRT1, LY86, MARCO, MICA, MICB, MSH3, PRKD1, PTPRB, RAB3B, REG1B, REG3A, RET, S100A12, S100A7, SIX1, SKAP1, SLC27A2, TREX1, WASL, ZBTB16, ZBTB7B

Column: 41392_2020_221_MOESM1_ESM.docx-9-Gene_symbol_3
Caption: pCRs showed a tendency toward better OS in the different cohorts (Supplementary Data Fig. **S1**)  Supplementary Materials
Genes (40): ADAMDEC1, ADGRB1, ARG1, BATF, BMP6, CASP1, CD180, CD1C, CD27, CD33, CD84, CLC, CRKL, CXCR5, EDA, EGR3, FZD5, GPR17, GRB14, HRG, IL13RA2, IL15, MERTK, PLA2G7, PPIL2, PRG4, PRKCH, PTPN22, PTX3, RAB33A, RHAG, RNASE2, SELE, SELP, SOCS6, TNFAIP6, VAV1, WNT10B, WNT5A, XAF1

Column: 41392_2020_221_MOESM1_ESM.docx-10-Gene_symbol
Caption: pCRs showed a tendency toward better OS in the different cohorts (Supplementary Data Fig. **S1**)  Supplementary Materials
Genes (40): ADCYAP1, APCS, BLK, C8A, CARTPT, CCL13, CCR7, CD19, CPLX2, CPN1, CR1, CXCL6, DAPK2, EPPIN, FER, FOLR3, G3BP2, GALNS, GPLD1, HLA-DOA, IFI16, IGSF6, IL18, IL2RA, LIG4, LY6D, NPFF, PF4, PIK3CG, PLA2G1B, PRKCE, PRLR, PTAFR, RFX1, RORC, SOCS3, TEC, TLR3, XCL1, XCL2

Column: 41392_2020_221_MOESM1_ESM.docx-10-Gene_symbol_1
Caption: pCRs showed a tendency toward better OS in the different cohorts (Supplementary Data Fig. **S1**)  Supplementary Materials
Genes (40): AIM2, AP3D1, APOBEC3B, BMX, CBL, CD28, CD36, CD5, CD70, CEACAM1, CHRNB2, CNR2, CPB2, DBH, DHRS2, DRD2, DSG1, ENDOU, F2RL1, FLT3, GFI1, HTN1, IGLL1, IL18R1, INS, ITGA2B, LAG3, LY96, MASP1, MGAM, NKX2-5, PDE1B, PIP, PML, POLR3G, S1PR4, SEMG1, TAC1, TNFRSF17, WNT2B

Column: 41392_2020_221_MOESM1_ESM.docx-10-Gene_symbol_2
Caption: pCRs showed a tendency toward better OS in the different cohorts (Supplementary Data Fig. **S1**)  Supplementary Materials
Genes (40): APOA4, C9, CD1B, CD3G, CD5L, CEACAM8, CFHR2, CH25H, CHRNA4, CLEC10A, CPNE1, CRTAM, EDN2, ELANE, FCER2, FKBP1B, FOXE1, HOXA7, HP, HTN3, HYAL2, ICAM5, IL11, IL7, KLRC1, L3MBTL1, LILRB5, LMO1, MAP3K7, PAX5, PTPN6, RIPOR2, RNASE3, SKIL, TEK, TNFSF9, TRIM25, TXK, UMOD, VEGFD
